Paper: PMC11288880
Source: Rummagene, which extracts columns of genes from supplementary tables. Genes are given as human symbols even where the study used another organism, and not in the table's order.

Column: fmed-11-1425833.nxml-Table_2-Gene_name
Genes (6): BCORL1 NRAS CSMD1 DIS3 TET2 PDGFRA
